Paper: PMC11693245
Source: Rummagene, which extracts columns of genes from supplementary tables. Genes are given as human symbols even where the study used another organism, and not in the table's order.

Column: v1.xml-Table_1-Gene
Genes (15): EIF4E, NXF1, AURKA, ATR, OGT, ZC3HAV1, LIG1, SMCHD1, PPP1CA, HSP90AB1, ATM, YTHDF2, HNRNPK, AICDA, SACM1L
